Paper: PMC3564262 (part 2 of 4)
Gene lists read by software from the paper's tables and supplementary files (Rummagene). Names were converted to human gene symbols, whatever the organism studied; row order is not kept.

Column: msb201274-s2.xls-Fig_S10_changed_genes_RNAPII-0_2_fold_cut-off
Caption: Supplementary Table 1FOXO3 induced transcriptional changes
Genes (1395): A4GNT, AAMDC, AARS1, ABCA4, ABCC3, ABCC5, ABHD4, ABHD6, ABLIM1, ACAA2, ACADVL, ACP3, ACP6, ACRBP, ACSL5, ACTA2, ACTL10, ACTRT3, ACVR2B, ACYP1, ADAMTSL4, ADARB1, ADGRA3, ADGRF4, ADGRG1, ADIRF, AGA, AGBL5, AGO4, AGR2, AGT, AGTRAP, AHR, AIF1, AIMP2, AJUBA, AKAP19, AKR1B1, ALDH16A1, ALDH3A2, ALDH5A1, ALDH9A1, ALG13, ALKBH6, ALOX12, AMOTL2, AMPD3, ANAPC16, ANKRD1, ANKRD11, ANKRD37, ANKRD40, ANKRD46, ANKRD49, ANXA1, ANXA2, ANXA2R, ANXA3, ANXA7, ANXA9, AOAH, AP1G2, AP1S1, AP4S1, APLF, APOBEC2, APOBEC3C, APOBEC3F, APOLD1, APPL2, ARFIP2, ARFRP1, ARHGAP1, ARHGAP19, ARHGAP21, ARHGAP27, ARHGAP32, ARID5B, ARL2, ARLN, ARMC7, ARMCX3, ARMCX5, ARNT2, ARSD, ARSJ, ARTN, ASB1, ASB4, ASCL2, ASF1A, ASPHD2, ATF3, ATF4, ATF6, ATG13, ATG14, ATL1, ATN1, ATOSA, ATP13A1, ATP2C2, ATP5MC2, ATP8A1, ATP8B2, ATP9A, ATXN1, ATXN3, ATXN7L1, AUH, AVIL, AXIN2, AXL, B4GALNT3, B4GALT7, BACH1, BAIAP2L2, BAMBI, BATF, BCAR3, BCKDHA, BCL2L1, BCL6, BCL9L, BCO1, BDNF, BEST1, BET1, BLOC1S6, BLTP3A, BMI1, BMP4, BNIP1, BNIP2, BNIP5, BOD1L1, BORCS5, BRD8, BRI3, BRWD1, BSDC1, BTBD8, BTC, BTD, BTN2A2, BTN3A1, BTN3A3, C11orf52, C15orf40, C19orf12, C1QTNF1, C1QTNF8, C1orf105, C1orf226, C21orf91, C2CD4D, C2orf42, C2orf68, C4orf36, C5orf34, C6orf47, C6orf89, C9orf152, C9orf43, C9orf50, C9orf78, CA11, CACFD1, CADM4, CALCOCO2, CALM2, CAPN2, CAPN3, CAPN9, CARMIL3, CARS1, CASP10, CASP9, CAT, CATSPER1, CAV1, CAV3, CBLN3, CBX7, CC2D1B, CCDC122, CCDC136, CCDC163, CCDC174, CCDC175, CCDC191, CCDC24, CCDC28A, CCDC34, CCDC68, CCDC77, CCDC80, CCDC92, CCL28, CCNB2, CCNG2, CCNO, CD101, CD160, CD55, CD59, CD99, CDC20B, CDC25C, CDC42EP3, CDK5RAP3, CDKN1A, CDKN1B, CDKN2B, CDNF, CEBPG, CELSR2, CEMIP, CENPF, CEP112, CEP120, CEP57, CEP76, CFAP144, CFAP157, CFAP263, CFAP68, CFAP97, CFD, CFLAR, CFTR, CHAC1, CHAD, CHD2, CHD6, CHGB, CHKB, CHMP4A, CHMP4C, CHMP5, CHN2, CHRM1, CHRNG, CILK1, CIRBP, CIRSR, CISD2, CITED2, CKAP2L, CLCN3, CLCN6, CLHC1, CLIC4, CMTM6, CNMD, CNOT12, CNOT7, CNPY4, COA5, COG3, COL16A1, COL17A1, COPG1, COPS6, COQ5, COQ8A, COX19, COXFA4L2, CPA5, CPT2, CRACDL, CREB3L2, CREBL2, CRIM1, CRIPT, CSGALNACT2, CSRP2, CTBP2, CTBS, CTC1, CTDSP1, CTDSP2, CTDSPL, CTNNBIP1, CTNND1, CTSB, CTSH, CUTC, CXADR, CXCL16, CXCL2, CXCL8, CYB5B, CYB5D2, CYB5R3, CYBRD1, CYP20A1, CYP24A1, CYP2J2, CYP2S1, CYP39A1, CYP4V2, CYSTM1, CYTH2, D2HGDH, DAAM1, DALRD3, DAPK2, DCAF11, DCBLD1, DCP1B, DDIT3, DDIT4, DDX19B, DENND2D, DEPDC1, DGLUCY, DIO1, DLGAP1, DMAC2, DMAP1, DMRT1, DNAJB9, DNAJC10, DNAJC17, DNAJC27, DNASE1L1, DNPH1, DPCD, DPH1, DPM3, DPY30, DPYSL2, DRC8, DSG2, DSP, DSTYK, DTWD1, DTX3L, DUSP10, DUSP11, DUSP16, DUSP18, DUSP5, DXO, DYNC2LI1, DYRK4, EAPP, EBPL, EDARADD, EDEM2, EDF1, EFCC1, EGFR, EHD2, EIF1, EIF2AK3, EIF2B2, EIF2S2, EIF4E2, EIF4EBP1, EIF6, ELL3, ELOB, ELP3, ELP5, ELP6, EMC9, EMILIN1, EML6, ENDOD1, ENTPD5, EPB41L1, EPC1, EPG5, EPHX4, EPRS1, ERAP1, ERBB3, ERCC5, ERLEC1, ERLIN2, ERMAP, ERN1, ESYT2, ETAA1, ETFBKMT, ETV4, ETV5, ETV6, EVA1C, EXD3, EXOC7, EXOSC8, FABP3, FAHD1, FAIM, FAM120AOS, FAM151B, FAM177B, FAM20A, FAM221A, FAM221B, FAM3C, FAM47E, FAM89B, FAT1, FBLN1, FBXL4, FBXO16, FBXO30, FBXO32, FBXO33, FBXO8, FDXACB1, FEZ2, FICD, FKBP8, FLNB, FLT1, FLYWCH1, FNDC5, FNIP1, FNTA, FOXA1, FOXN3, FOXO3, FOXP1, FPR3, FRAS1, FSTL1, FTH1, FTL, FUT1, FXYD3, FZD4, GABARAPL1, GABPB1, GABRR2, GADD45A, GADD45B, GALK2, GALNT3, GASK1B, GBA1, GBP3, GDA, GDF15, GGACT, GGPS1, GID4, GJB3, GJB5, GLB1, GLB1L, GLDN, GLUD1, GNAT2, GNG12, GNRH2, GNS, GOLGA5, GOLGB1, GOLPH3L, GOPC, GORAB, GPR137B, GPRASP1, GPRC5A, GPT2, GPX8, GRAMD2B, GRB10, GRPEL2, GSDMA, GSG1, GSTZ1, GTF2A1, GTF3A, GTPBP2, H1-0, H1-10, H1-2, H1-3, H2AC20, H2AJ, H2AX, H2AZ1, H2BC18, H3C12, H3C2, H3C7, H4C4, H6PD, HACD4, HADHB, HAO2, HARBI1, HBP1, HCRTR1, HEATR6, HEATR9, HELB, HEMK1, HERPUD1, HES1, HEXA, HFE, HID1, HIF1AN, HIGD2A, HINFP, HINT2, HKDC1, HLCS, HM13, HMGA2, HMGB3, HMGCL, HMMR, HNMT, HNRNPA1L2, HNRNPH2, HOOK2, HOXA10, HOXA11, HOXA13, HOXA3, HOXB3, HOXB4, HOXB7, HOXB8, HOXC6, HRCT1, HSBP1L1, HSD17B1, HSD17B14, HSPA1L, HTATIP2, HYI, IARS1, ICA1, ID2, IER2, IER5, IFITM3, IFNAR1, IFNGR2, IFT122, IFT25, IFT27, IFT38, IFT43, IFT74, IGF1R, IGF2BP3, IGFBP4, IL18, IL18BP, IL1R2, IL20RA, IL6R, IMPACT, IMPDH2, INF2, ING1, ING3, INKA2, INO80B, INPP5K, INTS3, INTS6, IQGAP3, IRS1, IRS2, ISCU, ITGA2, ITGA3, ITGA6, ITGB3BP, ITGB5, ITGB8, ITM2B, ITPRIPL1, JADE1, JAML, JDP2, JHY, JMJD4, JMY, JUN, KAT6B, KATNB1, KBTBD2, KCNJ5, KCNMB3, KCTD15, KCTD18, KCTD4, KDM4A, KDM4D, KDM5C, KDM7A, KHNYN, KIAA0040, KIF21B, KIF22, KIF2C, KIF3B, KIZ, KLF12, KLF3, KLF5, KLF6, KLF9, KLHDC3, KLHL36, KLK10, KLK11, KLK6, KLRC3, KLRK1, KRT18, KRT80, KRTAP22-1, KRTCAP3, L3MBTL1, LACC1, LAMC2, LAMTOR1, LANCL2, LAPTM4A, LARP6, LARP7, LCMT1, LDLR, LFNG, LGALS8, LGI4, LGR5, LGTN, LHFPL7, LIF, LIMD2, LIPH, LMO4, LMO7, LONRF1, LPIN1, LPXN, LRATD2, LRCH4, LRFN3, LRIF1, LRP11, LRP2BP, LRRC2, LRRC23, LRRC42, LRRC46, LRRFIP1, LRRIQ4, LSR, LURAP1L, LYPLAL1, LYRM1, LYRM2, MAB21L3, MACF1, MAD2L1BP, MAFF, MAGI1, MAL2, MALSU1, MAML3, MANSC1, MAP1A, MAP3K10, MAP3K3, MAPRE3, MARCKS, MARF1, MAT2B, MBLAC1, MBNL2, MCEE, MCFD2, MCOLN1, MCOLN3, MDM4, ME1, ME3, MED11, MED18, MED7, MED8, MEST, MET, METTL1, MFSD6, MGAT5, MICAL2, MID1IP1, MIPEP, MKRN1, MKS1, MLLT11, MLLT3, MLLT6, MLPH, MMAB, MMD, MMUT, MOCOS, MOCS2, MON1B, MOSPD1, MOSPD3, MPI, MPL, MPST, MR1, MRFAP1L1, MRPL15, MRPL16, MRPL2, MRPL43, MRPL46, MRPL49, MRPL53, MRPL54, MRPL9, MRPS18C, MRPS22, MRPS31, MRPS33, MSANTD3, MSH5, MSI2, MTERF4, MTHFD2, MTMR14, MTMR6, MUC20, MVB12B, MVK, MXD1, MYC, MYL11, MYL12B, MYL5, MYL6, MYLK, MYO10, MYO18A, MYO1E, MYO1F, MYOF, N4BP2L2, NAB2, NAGK, NAIF1, NAPSA, NBR1, NCOA7, NCSTN, NDC80, NDE1, NDUFA5, NEBL, NEK3, NELFE, NEMP2, NEURL1B, NFE2L2, NFKB2, NFKBIL1, NHLRC3, NINJ2, NIPAL2, NIPAL3, NKIRAS2, NLRX1, NME4, NOD2, NOL3, NOL7, NOS1AP, NOXA1, NR1D2, NR1H3, NR2F2, NRSN2, NSA2, NSFL1C, NT5E, NUB1, NUDT16, NUDT7, NUP88, NXT2, OARD1, OBSCN, OCIAD2, OGFOD2, OLR1, OPTN, OR13F1, OR2B2, OR4K13, ORAI3, OS9, OSBP, OSGIN1, OTUD4, P3H4, P4HB, PAFAH2, PAG1, PALM2AKAP2, PAN2, PAPSS2, PARM1, PARP11, PARP14, PARP4, PARP6, PARVA, PATZ1, PBDC1, PCBD2, PCCA, PCDHAC2, PCK2, PCMTD1, PCMTD2, PDCD4, PDE4A, PDE9A, PDIA4, PDIA6, PDLIM1, PDZK1IP1, PERP, PEX11B, PEX12, PEX19, PEX26, PFDN1, PFDN5, PGBD1, PGLS, PGPEP1, PHB2, PHF19, PHGDH, PIGB, PIGL, PIGO, PIK3C3, PIMREG, PINK1, PITX2, PLA2G6, PLAAT3, PLAC8, PLAGL2, PLCD3, PLEKHB1, PLEKHG4, PLEKHM1, PLPP5, PMAIP1, PNKD, PNPLA3, PNPLA8, POC1A, POFUT1, POLR2L, PON1, POP4, POP7, PPARG, PPM1K, PPM1M, PPP1R10, PPP1R11, PPP1R14D, PPWD1, PRAG1, PRDM11, PRDM4, PRKAR1A, PRM3, PROSER1, PROSER2, PROX1, PRPF18, PRR15, PRR5L, PRSS22, PRSS36, PRUNE1, PSAP, PSAT1, PSMD6, PSMD7, PSORS1C1, PSPH, PTAR1, PTCH1, PTER, PTGR1, PTGR3, PTPN12, PTPN13, PTPN14, PTPRB, PTPRC, PTPRR, PURG, PYCR1, PYCR2, PYGB, PYM1, PYROXD1, PYROXD2, QRICH2, R3HDM2, RAB27B, RAB40A, RAB5A, RAB8B, RAB9A, RABL2A, RAD51B, RALGDS, RAP2C, RASGEF1B, RASGRF1, RASIP1, RASSF3, RB1CC1, RBL2, RBMS2, RBP1, RBP5, RCBTB2, RDH14, REM2, RESF1, RFTN2, RGS3, RHBDD1, RHBDD2, RHEBL1, RHOBTB2, RICTOR, RIMKLA, RIOK3, RIPOR1, RMDN1, RNASEH2C, RNF103, RNF141, RNF39, RNF43, RNF44, RNF5, RNF7, RNMT, RORA, RP9, RPH3AL, RPL10, RPL36A, RPL36AL, RPP14, RPS26, RRP36, RSAD1, RSPH1, RTL6, RUFY1, RUNX2, RUSF1, RWDD2A, RWDD3, RXRB, S100P, SAMD15, SAMD4A, SAP30BP, SAP30L, SARAF, SARM1, SAT1, SAV1, SCARA3, SCARA5, SCCPDH, SCEL, SCG5, SCNN1A, SCOC, SCUBE3, SDC4, SDF2L1, SDR39U1, SEC14L2, SEC24C, SEC24D, SEC61A1, SELENOH, SELENOP, SEMA3B, SENP8, SEPHS2, SERINC3, SERINC4, SERINC5, SERPINB8, SERPINE1, SESN2, SESN3, SETD1B, SGK2, SGSM2, SH2D4A, SH3BP4, SH3D19, SHB, SHC1, SHF, SIL1, SIM2, SIRAL2, SIRT4, SIRT5, SKAP1, SKIC2, SLC10A6, SLC11A1, SLC11A2, SLC13A4, SLC16A5, SLC1A1, SLC1A4, SLC1A5, SLC23A1, SLC25A36, SLC25A4, SLC2A11, SLC2A12, SLC33A1, SLC35A5, SLC35B3, SLC38A1, SLC38A10, SLC38A2, SLC3A2, SLC43A1, SLC46A1, SLC46A2, SLC47A2, SLC4A5, SLC5A2, SLC60A1, SLC61A1, SLC6A20, SLC6A9, SLC7A1, SLC7A11, SLC7A8, SLC9D1, SLX4IP, SMARCE1, SMG8, SMIM14, SMIM19, SMIM20, SMIM3, SMIM7, SMPD2, SMPDL3A, SMUG1, SNAPC1, SND1, SNRNP35, SNRPB2, SNTB1, SNX22, SNX25, SNX9, SORBS3, SOX9, SP100, SP110, SPA17, SPATA24, SPINT1, SPRED1, SPRED2, SPRY2, SPSB3, SPTBN1, SQSTM1, SRD5A3, SREBF2, SRMS, SRP68, SRSF8, SSR1, SSUH2, STAG3, STAMBPL1, STARD4, STAT2, STAT6, STK17B, STN1, STPG1, STRIP1, STT3A, STX3, STX5, SULT1C2, SUMF1, SUPT4H1, SYBU, SYTL1, SZT2, TAB1, TACC2, TACSTD2, TAL2, TANK, TAPBPL, TARS1, TARS2, TAS1R3, TAS2R16, TBC1D15, TBC1D16, TBC1D17, TBC1D2, TBCEL, TCEA3, TCEAL4, TCF12, TCF4, TCF7L2, TCP11L1, TDP2, TDRKH, TEAD1, TEN1, TEP1, TES, TFF1, TGFB1I1, TGFBR2, TGFBR3, TGIF1, THAP1, THBS3, THEM6, THNSL2, THRSP, TIAM2, TIMM10B, TIMM22, TIMM44, TIMM8B, TIMM9, TINF2, TJAP1, TJP2, TK2, TLCD5, TLR3, TM4SF1, TMA16, TMBIM4, TMBIM6, TMC4, TMCO4, TMED1, TMED9, TMEM106B, TMEM107, TMEM127, TMEM128, TMEM143, TMEM144, TMEM150A, TMEM17, TMEM171, TMEM234, TMEM242, TMEM250, TMEM255B, TMEM258, TMEM267, TMEM39A, TMEM52B, TMEM59, TMEM60, TMEM69, TMEM80, TMEM98, TMOD2, TMOD3, TMPRSS13, TMPRSS3, TMPRSS4, TMSB10, TMT1B, TMTC4, TMX4, TNFAIP8, TNFRSF12A, TNFRSF21, TNFSF15, TNFSF8, TNRC18, TNRC6B, TNS4, TP53, TP53RK, TPGS2, TPM4, TPP1, TRAF3IP2, TRAF6, TRAM1, TRAPPC6B, TRIB3, TRIM2, TRIM21, TRIM27, TRIM31, TRIM44, TRIOBP, TRMT112, TSC22D1, TSFM, TSG101, TSHZ1, TSN, TSPAN8, TSTD2, TTC12, TTC22, TTC23, TTC31, TTC39B, TTPAL, TTYH1, TULP3, TXNDC15, TXNRD1, TXNRD3, TYSND1, UBASH3B, UBC, UBE2J1, UBQLN2, UBTF, UFL1, UFSP2, UGDH, UGT1A10, UGT1A6, UGT1A7, UGT1A8, UGT1A9, UNC45A, UNC93B1, UQCC4, UQCC6, UROD, USP30, USP54, VAMP3, VAMP8, VEGFA, VIPAS39, VMA22, VMP1, VPS25, VPS35L, VPS52, VPS72, VSIG10, VTI1A, VWA2, WARS1, WBP2, WBP4, WDR12, WDR13, WDR25, WDR31, WDR45, WDR83, WFDC3, WHAMM, WIPI2, WNT16, WNT2B, WWC3, WWP1, XBP1, XPOT, XTBD1, YAP1, YARS1, YIF1B, YIPF5, YPEL2, YPEL5, ZACN, ZBED8, ZBED8L, ZBTB12, ZBTB22, ZBTB38, ZBTB39, ZBTB8A, ZC3H6, ZCCHC3, ZCCHC8, ZDHHC1, ZER1, ZFHX3, ZFP41, ZFP62, ZFP64, ZFP90, ZFPL1, ZFTA, ZFYVE19, ZIC5, ZKSCAN1, ZKSCAN2, ZKSCAN3, ZKSCAN4, ZKSCAN8, ZMYM6, ZNF154, ZNF160, ZNF169, ZNF189, ZNF2, ZNF202, ZNF212, ZNF217, ZNF24, ZNF268, ZNF283, ZNF3, ZNF311, ZNF32, ZNF331, ZNF33B, ZNF391, ZNF396, ZNF416, ZNF419, ZNF426, ZNF460, ZNF490, ZNF510, ZNF546, ZNF573, ZNF580, ZNF585A, ZNF585B, ZNF589, ZNF596, ZNF608, ZNF616, ZNF688, ZNF740, ZNF765, ZNF766, ZNF777, ZNF791, ZNF830, ZSCAN26, ZSCAN30, ZSCAN31, ZSCAN9, ZSWIM4

Column: msb201274-s2.xls-Fig_S10_changed_genes_RNAPII-Unnamed_3
Caption: Supplementary Table 1FOXO3 induced transcriptional changes
Genes (609): AAMDC, ABCA4, ABCC5, ABHD4, ABLIM1, ACADVL, ACP3, ACP6, ACRBP, ACTA2, ACTL10, ADGRA3, ADGRF4, ADIRF, AGA, AGO4, AGR2, AGTRAP, AIF1, AKR1B1, ALDH16A1, ALDH3A2, ALKBH6, AMOTL2, AMPD3, ANKRD1, ANKRD37, ANXA2, ANXA2R, AOAH, AP4S1, APOBEC3C, ARHGAP1, ARHGAP27, ARID5B, ARMCX5, ARNT2, ARSD, ASB4, ASCL2, ASPHD2, ATF3, ATF4, ATG13, ATG14, ATP8A1, ATP9A, ATXN1, ATXN7L1, AVIL, AXIN2, AXL, B4GALNT3, BACH1, BAMBI, BCL2L1, BCL6, BCO1, BEST1, BMP4, BNIP5, BRD8, BRI3, BRWD1, BTBD8, BTC, BTD, BTN2A2, C11orf52, C15orf40, C19orf12, C1QTNF1, C1QTNF8, C1orf226, C21orf91, C2CD4D, C4orf36, C9orf152, C9orf50, CACFD1, CADM4, CAPN3, CAPN9, CARMIL3, CASP9, CATSPER1, CAV1, CAV3, CBLN3, CBX7, CCDC136, CCDC34, CCDC68, CCDC77, CCDC80, CCNG2, CCNO, CD59, CD99, CDK5RAP3, CDKN1A, CDKN1B, CDKN2B, CELSR2, CFAP144, CFAP157, CFAP263, CFD, CHAD, CHD6, CHGB, CHKB, CHN2, CHRM1, CIRBP, CITED2, CNMD, COA5, COL16A1, COL17A1, COPS6, COQ8A, COX19, CPA5, CRACDL, CRIPT, CSRP2, CTBP2, CTBS, CTDSP2, CTDSPL, CTNNBIP1, CTSH, CYB5D2, CYB5R3, CYBRD1, CYP20A1, CYP24A1, CYP39A1, CYSTM1, DAAM1, DAPK2, DCAF11, DDIT3, DDIT4, DENND2D, DIO1, DLGAP1, DMRT1, DNAJB9, DNAJC17, DPM3, DPY30, DPYSL2, DSP, DTX3L, DUSP18, DUSP5, EBPL, EDARADD, EHD2, ELL3, ELP6, ENDOD1, EPHX4, ERBB3, ERCC5, ERMAP, ERN1, ETFBKMT, ETV4, ETV5, EVA1C, EXD3, FAHD1, FAM151B, FAM20A, FAM221B, FAM89B, FBLN1, FBXO30, FBXO32, FBXO33, FKBP8, FLNB, FOXA1, FOXN3, FOXP1, FPR3, FSTL1, FTH1, FTL, FUT1, FXYD3, GABARAPL1, GABPB1, GABRR2, GADD45A, GADD45B, GDA, GDF15, GGPS1, GID4, GJB3, GJB5, GLDN, GLUD1, GNRH2, GOLPH3L, GORAB, GPR137B, GPRASP1, GRB10, GSDMA, GSG1, GSTZ1, GTF2A1, GTF3A, H1-0, H1-10, H1-2, H1-3, H2AC20, H2AX, H2AZ1, H2BC18, H3C12, H3C2, H3C7, H4C4, HADHB, HARBI1, HBP1, HEXA, HFE, HID1, HIF1AN, HIGD2A, HINT2, HKDC1, HNMT, HOXA10, HOXA11, HOXA3, HOXB7, HOXB8, HOXC6, HRCT1, HSD17B1, HTATIP2, HYI, ICA1, IER2, IER5, IFITM3, IFNGR2, IFT25, IFT74, IGF1R, IL18, IL18BP, IL1R2, IL20RA, IL6R, INF2, ING1, INKA2, INPP5K, INTS6, IRS1, IRS2, ISCU, ITGA3, ITGA6, ITGB5, ITGB8, ITM2B, JUN, KCNMB3, KCTD18, KIAA0040, KIF3B, KLF3, KLF6, KLF9, KLHDC3, KLHL36, KLK10, KLK11, KLK6, KRT18, L3MBTL1, LAMC2, LAPTM4A, LARP6, LCMT1, LFNG, LGI4, LGR5, LIMD2, LIPH, LONRF1, LPXN, LRCH4, LRFN3, LRRC2, LRRC23, LRRC42, LRRIQ4, LURAP1L, MAB21L3, MACF1, MAFF, MAGI1, MAML3, MAP1A, MAPRE3, MARCKS, MAT2B, MBLAC1, MCOLN3, MED11, MED7, MICAL2, MID1IP1, MIPEP, MKRN1, MOSPD1, MOSPD3, MPI, MRPL43, MRPL53, MSI2, MTMR14, MVB12B, MYC, MYL11, MYO10, MYO1E, MYO1F, NAGK, NAIF1, NCSTN, NDE1, NEBL, NEURL1B, NINJ2, NOD2, NOL7, NOS1AP, NR1H3, NR2F2, NUDT7, NXT2, OGFOD2, OPTN, OR2B2, OR4K13, OSGIN1, PALM2AKAP2, PARVA, PBDC1, PCBD2, PCDHAC2, PCK2, PCMTD1, PDLIM1, PERP, PEX19, PEX26, PFDN1, PFDN5, PGLS, PGPEP1, PIGB, PIMREG, PINK1, PLA2G6, PLAC8, PLEKHB1, PLEKHM1, PMAIP1, PNKD, POFUT1, POLR2L, PON1, POP4, POP7, PPP1R11, PPP1R14D, PRDM11, PRPF18, PRR15, PRR5L, PRSS22, PSAP, PSORS1C1, PTCH1, PTER, PTGR1, PTPN14, PYROXD2, QRICH2, RAB40A, RAB9A, RABL2A, RALGDS, RASGEF1B, RASGRF1, RBP1, RBP5, RCBTB2, REM2, RFTN2, RHBDD2, RICTOR, RIOK3, RIPOR1, RNF39, RNF44, RPL10, RPS26, RRP36, RSPH1, RUSF1, RWDD2A, RWDD3, RXRB, S100P, SAMD15, SAP30BP, SAP30L, SAT1, SCARA3, SCARA5, SCCPDH, SCG5, SCUBE3, SDC4, SDF2L1, SDR39U1, SELENOH, SELENOP, SEMA3B, SEPHS2, SERINC3, SERINC5, SERPINB8, SESN3, SGK2, SHF, SLC10A6, SLC11A1, SLC13A4, SLC16A5, SLC1A1, SLC23A1, SLC2A12, SLC43A1, SLC47A2, SLC5A2, SLC61A1, SLC6A20, SLC7A8, SLC9D1, SMG8, SMPD2, SMPDL3A, SNRNP35, SNRPB2, SORBS3, SOX9, SPATA24, SPINT1, SPRY2, SRSF8, SSUH2, STAG3, STAT2, STN1, STRIP1, SYTL1, TAB1, TACC2, TACSTD2, TAS1R3, TBC1D15, TBC1D17, TCEAL4, TCF12, TCP11L1, TDP2, TEAD1, TEN1, TEP1, TFF1, TGFB1I1, TGFBR3, TGIF1, THAP1, THBS3, THNSL2, TIMM10B, TJAP1, TJP2, TK2, TM4SF1, TMED1, TMED9, TMEM127, TMEM143, TMEM17, TMEM171, TMEM234, TMEM250, TMEM255B, TMEM59, TMEM60, TMEM98, TMPRSS3, TMPRSS4, TMSB10, TMT1B, TMTC4, TMX4, TNFAIP8, TNFRSF21, TNFSF8, TNRC18, TNS4, TP53, TP53RK, TPGS2, TPP1, TRAF6, TRAPPC6B, TRMT112, TSC22D1, TSFM, TSHZ1, TTC22, TTYH1, TULP3, TXNDC15, UBASH3B, UBC, UGT1A10, UGT1A6, UGT1A7, UGT1A8, UGT1A9, UNC45A, UNC93B1, UROD, USP30, VAMP8, VIPAS39, VPS25, VSIG10, WARS1, WBP2, WDR25, WDR31, WDR45, WFDC3, WIPI2, WNT16, WNT2B, WWC3, XBP1, XTBD1, YPEL2, YPEL5, ZACN, ZBED8, ZBED8L, ZBTB38, ZBTB39, ZCCHC3, ZER1, ZFHX3, ZFP41, ZFPL1, ZFTA, ZFYVE19, ZKSCAN1, ZKSCAN3, ZKSCAN8, ZNF160, ZNF2, ZNF212, ZNF217, ZNF24, ZNF331, ZNF391, ZNF416, ZNF419, ZNF426, ZNF490, ZNF573, ZNF580, ZNF585B, ZNF596, ZNF616, ZNF688, ZNF765, ZNF766, ZSCAN26, ZSCAN31
